Gene lists read by software from the paper's tables and supplementary files (Rummagene). Names were converted to human gene symbols, whatever the organism studied; row order is not kept.

Genes (12): CDH1, CDH2, CTNNB1, JAG1, KRT14, MMP2, MMP9, NOTCH1, SMAD1, TWIST1, VIM, ZEB1
Column: kcam-12-02-1322253.nxml--Unnamed_1
Caption: included genes expression changes in mesenchymal, epithelial, transcriptional factors, cytokines, signaling pathways and enzymes (**Table 2**)  EMT PCR-array fold changes in transcription of EMT-related genes following exposure to bacterial components. Table was generated by using Qiagen online analysis tool (www.SABiosciences.com/pcrarraydataanalysis.php)Gene SymbolTGF-β1BMP-7GSK3βJAG1NOTCH1SNAl1SNAl2ZEB1CDH1CTNNB1KRT14CDH2VIMMMP2MMP9SMAD1TWIST1

Paper: PMC5927641
